Paper: PMC6218438
Gene lists read by software from the paper's tables and supplementary files (Rummagene). Names were converted to human gene symbols, whatever the organism studied; row order is not kept.

Column: fmicb-09-02559.nxml--Name; Table_1.XLSX-Table_S5_Assembly_statistics_re-Assembly
Caption: E. coli strains from the selected samples. Draft assemblies of the dominant strains (named ST**1**)  Characteristics of the seven dominant strains recovered from metagenomic samplesST1ST2ST3ST4ST5ST6ST7
Genes (6): CD82, CRYBG1, DENND2B, MMP11, SDCBP, ST7
